Source: Rummagene, which extracts columns of genes from supplementary tables. Genes are given as human symbols even where the study used another organism, and not in the table's order.

Genes (12): ADCY3, ALOX15, CENPO, CTSK, DNAJC27, HLA-DQA1, HLA-DQB1, HLA-DRB1, ITPR3, RPS26, SLC22A5, UBAC2
Column: mmc1.xlsx-Supplementary_Table_S1-Unnamed_1; mmc1.xlsx-Supplementary_Table_S1-Unnamed_2

Genes (38): ACTR5, AP1M1, AP3B2, ARRDC1, CTNNAL1, CTSK, D2HGDH, DDX6, EHMT1, ERN1, FADS1, HLA-DQA1, HSPA4, IKZF3, INTS15, KAT8, MRM2, NLRC5, ORMDL3, PCMTD1, PLA2G4B, POLR2J3, POR, PRSS53, RETSAT, SAMD12, SLC22A5, SLC35E4, TCF7L1, TIMMDC1, TMED6, TMEM258, UBAC2, UBAP1, VAPA, VKORC1, ZNF316, ZNF668
Column: mmc1.xlsx-Supplementary_Table_S4-Supplementary_Table_S4_Potential_intersection_genes_of_association_between_chronic_rhinosinusitis_and_nasal_polyps

Genes (37): ACTR5, AP1M1, AP3B2, ARRDC1, CTNNAL1, CTSK, D2HGDH, DDX6, EHMT1, ERN1, FADS1, HLA-DQA1, HSPA4, IKZF3, INTS15, KAT8, MRM2, NLRC5, ORMDL3, PCMTD1, PLA2G4B, POR, PRSS53, RETSAT, SAMD12, SLC22A5, SLC35E4, TCF7L1, TIMMDC1, TMED6, TMEM258, UBAC2, UBAP1, VAPA, VKORC1, ZNF316, ZNF668
Column: mmc1.xlsx-Supplementary_Table_S4-Unnamed_1

Paper: PMC12767815
